Gene lists read by software from the paper's tables and supplementary files (Rummagene). Names were converted to human gene symbols, whatever the organism studied; row order is not kept.

Genes (10): F11, F12, F5, F9, ATP5PF, F2, F10, F8, F3, F7
Column: v1.xml-Table_1-Formulations

Genes (8): CD4, F8, F3, F2, F7, SLC25A5, ATP5PF, F5
Column: v1.xml-Table_2-Formulation

Paper: PMC13059016
